Paper: PMC10011122
Gene lists read by software from the paper's tables and supplementary files (Rummagene). Names were converted to human gene symbols, whatever the organism studied; row order is not kept.

Column: fneur-14-989974.nxml--Unnamed_1
Caption: studies, and the number of times that each biomarker was investigated is presented in **Table 1**  Blood biomarkers and the number of studies in which they were investigatedCNPase3HKACTH-apoA-IAB40AB42BDNFCRPCGRPCTPDHEA-SEAAT1CD81FT-4GFAPH-FABPIFN-gammaIL-1betaIL-1RAIL-10IL-12IL-4IL-6IL-8KYNKynACD11bMAP2MCP-1MCP-4CCL2NFLNSENDEsOMGPRDX-6QuinAS100BsNCAMsVCAM-1SYPSNAP25TSHTRPTNF-alphaUCH-L1VILIP-1vWF
Genes (25): BDNF, CCL13, CCL2, CD81, CNP, CRP, ENO2, FABP3, GFAP, IFNG, IL10, IL4, IL6, MAP2, NEFL, OMG, POMC, S100B, SLC1A3, SLC25A1, SNAP25, SYP, TNF, TYRP1, VSNL1
